Paper: PMC9055567
Source: Rummagene, which extracts columns of genes from supplementary tables. Genes are given as human symbols even where the study used another organism, and not in the table's order.

Column: iovs-63-4-17.nxml--ID; iovs-63-4-17.nxml--Gene
Caption: not find the mRNA expression change of any of the eight U3 snoRNA-associated proteins (**Table 2**)  The mRNA Expression of the Eight Co-DEPs in HPFs Overexpressing U3 snoRNA and HCFs With Knocking Down U3 snoRNAMFSD1PIAS2SERPINB12TMPRSS2TMPRSS11ETMPRSS4TMPRSS6TMPRSS3TMPRSS12TMPRSS15TMPRSS11FTMPRSS13TMPRSS11BTMPRSS9TMPRSS11ATMPRSS7TMPRSS5TMPRSS11DEEF1A1C6orf120
Genes (20): C6orf120, EEF1A1, MFSD1, PIAS2, SERPINB12, TMPRSS11A, TMPRSS11B, TMPRSS11D, TMPRSS11E, TMPRSS11F, TMPRSS12, TMPRSS13, TMPRSS15, TMPRSS2, TMPRSS3, TMPRSS4, TMPRSS5, TMPRSS6, TMPRSS7, TMPRSS9
